Paper: PMC10206236 (part 1 of 2)
Gene lists read by software from the paper's tables and supplementary files (Rummagene). Names were converted to human gene symbols, whatever the organism studied; row order is not kept.

Column: Table_1.xlsx-SupplementaryTable2-Unnamed_1
Caption: cells were maintained in accordance with the manufacturer’s instructions, and details were provided in **Supplementary Table 1**  Click here for additional data file
Genes (1794): TUBB4B PDZD2 ADAMTS12 C6orf141 CLDN11 NPIPB15 BCL2 CD1A MS4A1 CLPSL1 CLNS1A MAPK13 MRC1 CCL11 KSR1 RNF182 SPNS2 CCL4 HYOU1 CD38 H2AC20 CD96 PCP4 NKX3-1 CXCL8 TMOD1 C1orf210 RTN4RL2 PLEKHS1 SHC4 IRX6 RBP4 BCAT1 MT1E SRMS FZD9 TENT5C S100A7 OXGR1 NRGN MEX3A BRCA1 PRG4 PPP1R1B SACK1A KIF12 SELL AHNAK2 PODNL1 PRKCA TNFRSF13C RORC TRIM58 SCG5 RASL11A EGFL6 CCR2 MLC1 RET SCD5 HSPA1B KMT2C NEURL1 FGFR3 POLR2I TMEM100 CYP27C1 NLRC5 VPS37D CRISPLD1 ADAMTSL4 CCNA1 KCNQ3 PGF GLYATL2 PRR7 KCNK6 BCAR3 ECRG4 BMP8A CD48 PLA2G4A KRT81 GPAT4 ENTREP1 RCSD1 SCGB2A2 KIF1A MAPK4 UPK3B HCAR1 PPP1R3C BTC S100B TINCR TAFA5 SPESP1 MPP7 MAPRE3 SEMA3E TENT5A FAM222A SLC16A4 GBP4 CA13 PTN SERPINB2 BRME1 GZMM KLK7 ZNF229 BNIPL H1-5 APOBEC3G UGT8 TBC1D10C TRIP6 EMID1 AOC1 KLK13 RNF39 LLGL2 SH2D1A GOLT1B SLC38A5 PCP4L1 NPNT PTPRF TNFRSF19 GPR84 ADH1B SPATC1L TNNC1 BTK SPOCK1 S100A2 ECH1 DERA CCR7 CDH3 CD3E PEG10 UBE2E2 PRSS33 TNFRSF17 TMBIM1 AIF1L POF1B NEO1 QPRT PTGFR NPTX2 LGALS2 CPA3 KAZALD1 SLC52A1 PXMP4 SYT13 RABAC1 LSAMP FABP3 SERPINB7 CHST10 C1orf122 SLC45A3 VNN1 S100A1 NPAS2 CLGN ATP6V1C2 RAB7B KREMEN2 AVPI1 EDIL3 HOXD13 RALGPS2 KCNS1 SHISA2 FGD4 RCOR2 GAMT CHADL KRT6A IL6 LMO1 IGFBPL1 L1CAM PTMS EXTL1 FAR2 NEK2 CLIC6 SLC25A27 SORBS2 HPGD CD27 NPTXR MUC15 TM4SF18 SDCBP2 SIK1 BAG2 ABO LEFTY2 MAT1A FYB1 TM2D2 SLC10A3 CCDC8 L3MBTL4 BEND5 VAX2 HLA-DRB1 COX4I2 DES ZNF626 SLC22A3 SEMA3D NR4A2 LINGO1 PTPRZ1 CLPS SLC17A9 SEPTIN1 PLEKHG4 SOX15 KRT8 EMILIN3 PRKCQ COL14A1 DMRT3 SOX10 AQP1 KITLG CYP1B1 EGR3 EBF4 PADI2 OSR2 COL9A1 RPL22L1 ENHO PON3 DSG3 BCL2A1 CCDC28B SFRP1 IL33 RNF152 CALML5 ADAMTS16 TCF15 AKR1B10 WIF1 PSMB9 ZNF488 DOK5 IL12RB2 H2BC11 AFDN PTPN20 SULT2B1 SMARCC1 MACROH2A2 MOGAT2 ACAP1 GFRA1 COMP TLX1 GALNT3 FABP4 AZGP1 SOWAHB METTL27 CLDN3 NWD1 ICAM5 NTRK2 KRT18 SEPTIN4 ZSCAN31 DUSP9 RASGEF1A MZB1 FOLR1 SEZ6L2 RAD51B COCH CLEC10A SNCG CA6 ZNF117 PGM2L1 NKX2-5 SPRR1B TRO COBL PIK3CG SLC26A2 SCEL SLC22A17 NCALD IGFL3 PDE3A SNX22 PIP5K1B GPR18 TGFB3 IL20RA MATN4 VGLL3 CAPS BEND7 EPHX3 STMN3 CFB RHOH SCNN1B CCKBR PGCKA1 B4GALNT1 DIRAS3 UGT2B7 CXCL2 GNG4 CR2 EGLN3 LYVE1 LRRN1 APOL4 GIMAP8 CHST6 CPNE7 CHRM1 CCDC88B RETREG1 LGALS3BP OLFM4 SACK1E MYCL SART1 IGFL1 ZDHHC2 EYA2 MEOX1 SYBU PRR15 GPX2 RERG TMEM171 DCX HUNK GSDMB TPSB2 LEF1 CA11 AR GZMB PDLIM3 MATN2 RFLNA FOXD1 MAOA WNT9A PLA1A APLP1 KRTCAP3 MUC16 HBA2 MMP13 CSF2RB SUSD5 FAT2 CCNO SOSTDC1 CFD CES1 TSPYL5 KIAA1549L SIX1 NGF APOL3 UCP2 MUCL1 NCMAP MYBL1 CLDN7 S100A16 TNFRSF4 MAL TNS4 MYH14 PRR36 CMBL SH3BGRL2 ST14 ALPL PMVK FOXI3 ZNF655 LAMA2 TRPV6 DDX60L NAALADL2 SYT12 RNF212 CHRDL2 XDH IVL PRKCB VSIG2 KCNC3 PI15 ABCA13 CNN2 KRT19 FGF7 VPREB3 ESR1 PCDHB7 CYP4X1 OBP2A H2BC4 GPR173 E2F7 BEX1 CD247 PRF1 AQP3 PHYHD1 DHDH FBXL7 CNOT1 TFR2 TGFBR3 NIPAL4 ZAP70 DSC3 TMEM121 SEMA3B ATP5MC1 SNCAIP ALKAL2 WFDC2 WNT5B TNNI2 TMEM213 LMOD1 TMPRSS5 MTCL1 TNIK ATP1A1 FHL1 PATJ MAMDC2 DOC2B B3GALT5 HORMAD1 LGALS7B CD300E BBOX1 KYNU DENND2A ATP6V0A4 BCL11B ZNF469 TSPOAP1 GDF15 DEFB1 XYLT1 HAS1 HDAC9 DNAJC22 MMP10 CEBPZ CIITA RIPK4 PI3 OGN SLC44A4 PTCHD1 ITIH6 RIPOR2 GRB7 LAMP5 FHOD3 IGL CD84 TPSAB1 GCNT1 CD70 KLHL13 IGFBP2 PLPP4 CACNG4 KLK14 SEMA6A HMGA1 POPDC3 GRHL3 SLC39A2 FOLR2 ADRA2A SERPINI1 COL11A2 UST AGT FASLG VASH2 MMP1 SLC6A11 DYRK3 PLCB1 FAM3D SLAIN1 FCRL5 KIAA1549 IL21R GREM1 CEL PYDC1 NOXA1 FBN3 ZFP57 CPNE8 LYPD6B LAX1 LRP2 LGR6 KRT10 AQP5 WWP2 BNC1 HOXB13 H2BC7 PDK4 ZIC2 PLIN1 AKR1C3 CCN6 POMC FGF2 MSMO1 ZBTB7C SCX ARSL LRRN2 FMO1 FGFBP2 RHOJ ITGA7 TMEM200B HES2 ZBED2 IL22RA2 SYNPO2 FBXO2 IL1R2 IL10RA C1QTNF3 ACKR2 LZTS3 SERPINA5 CDCP1 RIMS3 TMEM52 KCNIP3 TGFB2 MARCHF3 KLHDC7B TNFRSF11B SCRG1 PHF24 CDKAL1 ZNF697 WARS1 CPNE5 TDO2 RGN TMX4 S100A4 RASSF10 GSTO2 CTHRC1 ICOS SLC6A17 KANK4 RIC3 C2orf72 ANK3 S1PR4 ALOX15B PALM3 PTPN7 GFRA3 ZG16B GALNT14 CA12 DLX6 UPK2 GPX1 LAMA3 TSPAN8 PDGFB TMEM184A BCL2L14 FBP1 NSD3 ELOVL2 MAPK8IP1 FOSL1 BPI ELN KLK11 NCCRP1 ARTN MT1M MAGEB4 CLEC2D AOX1 OSM PRSS2 DOCK10 GSTM1 IL2RG HOXA9 MYBPC1 TOX P4HA3 EPHA7 CARD11 CD7 DERL3 PKIB BMPR1B ATP2C2 GZMK C16orf54 NEFH CNGA1 STAC2 PTHLH RLBP1 SLFN13 SCGB3A1 HAGHL CRISP3 MATK ZNF512 IL2RB CNN1 SLC27A6 CTSW CPM EPHA4 NUCB2 SLAMF7 FIGN PGAP3 MEIS3 LRRC14B DPYSL5 STRAP TIGIT ORM1 HEY2 RASIP1 EPCAM CBX2 TUBAL3 HOXA5 TMEM139 TIPE3 ZYG11A MAB21L4 DLGAP1 SCGB1D2 C4BPA SP140 CSF3R IFNG INTS13 SAMSN1 FBLN7 SLITRK6 VTCN1 TCIM H2AC13 CCL20 DKK1 COL22A1 POU2AF3 FAM43A CCL7 CD2 ERAP2 RHOU METRN SLC12A2 ADA2 PDIA2 TESC MSI1 CHIT1 KLF13 CNN3 KCTD15 NDUFS6 ERBB2 APCDD1L HOXB9 CD1E UCHL1 COL26A1 MT1X OXTR PIGR SYCE1L RASAL3 HRCT1 PCDHB16 NAP1L5 C11orf96 H3C6 ITGA10 MCC MMP3 SDC4 PPP1R14A FOXQ1 FAM20A PKN1 WNT5A LPAR3 TMEM35A TMEM71 RASL12 PGLYRP4 SOX11 RBM47 PHETA2 RRAD SLC4A11 GPAT3 MFSD6L SYNDIG1 PPP2R2C ADORA1 EIF5AL1 PDCD1 SLC6A15 NELL2 SPINK1 CXCR3 FST GPD1 SIT1 DTNA CDC42BPB NEURL3 GABBR2 AKAP12 SF3B5 FSD1 TGM5 SEMA5A ACKR1 STRA8 MMP12 FDCSP FOXA1 C3orf70 PRSS12 C5orf46 TBX18 HOXB4 SHF AKR1C2 CAVIN3 CLDN10 PROM1 CHRDL1 ELF5 SORCS2 TFF3 ATAD3C ESPN SCNN1G AKR1B15 HSPB6 CLEC5A NDRG4 STEAP4 FBXL16 IKZF1 PLD4 ETNK2 ATAD1 STMN2 FAM110C P3H2 HACD1 APBA1 CSN3 CD1C SPRY2 SERPINF2 TFPI2 LPL IRX4 SLC7A11 HGD C1QL4 SP6 COL2A1 STOX1 PLAAT2 AKAP19 EEF1A2 MSN PARM1 MSX2 ACTG2 THEM5 COL10A1 GLP1R NGFR ARHGEF35 SDK2 CD300LF GPR27 SH3RF2 PCDH18 HLA-DMB RSPO4 RAPGEFL1 NKAIN1 WDR13 KRT4 SULT1C4 VSTM5 CRABP1 NECTIN4 DMKN LSR TMEM178B ELAPOR2 HSD11B1 PDZD4 TRPM8 NDUFC2 AQP9 CD8B DUSP4 RPS26 ADAMTS10 BMP7 MGAT3 NPR2 KCNMB1 MEST SLC25A24 FOSB BOK DYNC1I1 TFEC GPR160 ITK RYR1 GAL TRIM29 M1AP LIPE SLC28A3 FABP7 FUT3 TACSTD2 GAREM2 ACY3 MAPK8IP2 PCDHB2 SACK1B FCGR1A JSRP1 SMTNL2 VSTM2L KCNK1 DOCK2 CLPSL2 ACBD7 SELP PIK3AP1 KRT17 NANOS1 FGFR4 SIX3 LY6K DNAJC12 MMP16 FTHL17 SOCS6 FAM107A GPR143 FBN2 GPRC5C FLRT3 B3GNT7 KRT75 SLC26A9 RAF1 MYCN ADAMTS5 ALDH1A1 CLEC4F MAP7D2 STAB1 NKG7 TNFRSF10D RBPMS2 EPHB2 CNFN RBP7 NMU FOSL2 LTB IRAG2 ETV3L KLK8 LRATD2 SPSB4 BEX5 CDA FGF1 NPPC THBS3 TDRD12 INPP5F PLIN4 TMEM150C SGPP2 NUDT11 F8A1 SLAMF6 ANOS1 MATN3 RERGL CAMP PER1 SLC38A3 REEP2 NCAN SCGB2A1 FAM3B BMP6 ANXA8 PRSS3 BLTP1 MARCO DLX5 PLD1 ELF1 ARHGAP40 NRP2 EFR3B GPC1 TSPAN7 MOXD1 MT1A FAM171A1 KLK5 SAA2 CD3G RAMP1 CDKN2A EGF SLC2A12 EDN1 SLC13A2 A2ML1 HOXA11 CALB2 P2RY13 CLSTN2 GABRE GHR LTF PRAME JAK3 EPS8L2 PLP1 FMO2 RGS9 G0S2 BARX1 JAML PSORS1C2 TRAT1 HCST RAB26 NDP KRT86 OMD TTC22 RTN4RL1 SCGB3A2 CD36 OLAH PSD3 KCNJ2 SMIM10L1 DOK7 GRB14 MAP7 S100A3 ADGRG1 GATM HSD17B4 MT1H IGSF21 TCEAL9 IL12RB1 IL17B EDN2 GSPT2 GUCY1A1 MEDAG LRG1 CPAMD8 PRSS21 SLC29A4 SLC15A2 FRZB PCSK1N PCDHGB5 CGN TMC8 EN1 HEY1 CLCA2 SPN EFNB3 ARHGAP25 SIGLEC10 SLC43A1 FCGR2C SIX2 URI1 CCNP ACAN GJC1 ABCA4 FCMR H2BC17 DEGS2 FLNC CCNE2 ISM1 LILRB1 ZNF385C CAST FAM78A B3GNT3 MISP TCN1 NR4A1 SCNN1A PRXL2A ATG9A SERPINB4 GRP CD207 C7 LRRC8D CAPN6 IL23A HRK EDNRB RIBC2 KRT23 TGM1 NPY1R NCAM1 CNTFR TIMM10 TMC5 S1PR5 ASS1 CLMB TGFBI TSPAN33 ZNF217 HLA-G ACTL8 PCOLCE2 CST1 CEACAM19 C6orf15 DLL3 CERS2 ASPNAT HS6ST2 XAF1 AREG TUSC3 CNIH2 SIM1 MSMB ST3GAL6 SOX9 A4GALT CNTN1 DAPP1 SPAG4 F3 CCN3 GNLY TMTC1 ZFP36L2 ITGB6 SBSN TMEM108 SNX20 PLAAT5 TRARG1 CXCL13 CASP14 ITGA11 ANKRD22 FOXC2 SYCP2 MESP2 CD72 NLRP2 C4A AKR1C1 RPSA2 CAVIN2 VWA2 LRRC17 APOL6 DIO2 YBX2 CXCL9 PKP1 MAPK15 KLK6 IKZF3 ORM2 VIT TSPAN1 CXCR6 ELAPOR1 RGL3 ST8SIA6 EDN3 CD79B SLA2 GASK1A BPIFB1 KCNH2 RIPPLY3 ASCL2 ZEB1 SSC5D PNMA3 RPL19 SCUBE3 MGST1 DUSP6 H2AC25 BRINP3 OPRK1 CRYAB CKMT1A TRANK1 CLEC2L ASPHD1 OBP2B TCL1A ARNT2 ADAMDEC1 PCDHB14 MT-ATP8 TMT1B TPPP3 TSC22D3 MYB BMP4 FABP6 LRRC75B AP2B1 EPHB6 CD3D STEAP2 ROPN1B SPDEF IL1B MCOLN3 F12 TRPV4 RBP5 LEMD1 CRMP1 MYOZ1 GALNT13 SRPX2 CYP4Z1 IL2RA MAGED1 FXYD5 PTX3 AKT3 SLCO4A1 NSG1 HSPA2 GDF5 HCAR2 ABI3BP KLHDC9 COL23A1 CEBPA CEMIP KRTDAP PLAC9 LMX1B CHST8 VGLL1 ABCC3 BIRC6 TP53 ENPP1 CSPG4 CCDC3 TRIL IGSF6 CES3 SLC16A1 LENG8 NRAS MEOX2 PCDHB6 COL7A1 TXLNB CASP10 SNX7 CLDN8 RND2 TACR1 RAET1L NTN4 HMCN1 KRT79 S100A8 ZNF683 HOXA10 MAL2 STARD3 PKDCC HBB PSCA ENPP3 CYP24A1 GRIN2D HSD17B10 PRSS8 IRF1 CISD3 BAG4 MRAP2 GSTT2B AK5 ADIPOQ APLN SLIT3 MPZ DUOX1 IGF2BP2 ODAM PPP2R5D GJB5 ITGA9 NRN1 LIF GPR171 CCL17 GPT SMKR1 TFAP2B FCGBP DPYSL4 MYEOV CP MYADM DLX3 ADD2 PHKG1 TMCC2 RTL8A MLLT11 GLDC C1QL1 RNF128 SIGLEC14 PLPPR3 PLS1 COL9A3 KIF21A CHMP4C LY6D IL20RB PPFIBP1 SLC5A1 DCLK1 FAM90A1 TDRD5 SLCO3A1 CHST4 MGAM2 LOC102724971 FAM178B CD79A PLP2 COL4A5 LHX2 SORBS3 SLC16A14 DNER POU2F3 EBP MISP3 CCL13 GSTP1 GPC3 CDH2 SULT4A1 ZFP42 TUBB2B PPARGC1A IDO1 P2RY8 RHCG PFN2 PLEKHB1 RPRM ELOVL3 APOBEC3A OSR1 P2RY10 STON2 CRYBG3 INA HOXC11 SHC2 LALBA SEPTIN3 SOX8 DDIT4L CALCRL TUBB4A UBXN1 LIFR GSDMC CD22 PHLDB2 CD19 PIP GATA6 SDR16C5 TFF1 USP25 SMC1B RGS2 COL28A1 HSH2D KLRB1 PLAC8 NR2F1 HAPLN1 SLAMF8 GRAMD2A SLC67A1 CSGALNACT1 C4B CACHD1 PPP1R1A ITGBL1 E2F2 FAM180A TCEAL2 CCL28 DGAT2 PRTFDC1 CTLA4 ETNK1 FOXI1 NOTUM HOXC10 ADCY2 ARHGAP9 GOLGA8B NFASC RAVER2 SEMA4A ANXA8L1 MROH6 PTK6 GABRP SIRPG SIM2 HK3 PCDHB3 DNAJC6 CXCL1 ELF3 MAST4 KLK1 EIF3L GNG2 SLC6A14 ELOVL4 ZFHX4 SLC5A8 NCEH1 TNNT1 MIEN1 KRT14 FOXF2 GPC2 SPAAR PTH2R PPARG ZIK1 KRT9 POLB SBSPON SYDE1 ITPRID2 JMJD1C WNT11 CIDEC CXCL5 MORN3 CYB5A DSG1 DAPL1 ZNF503 CILP LY6G6C HOXB2 AP1M2 CXCL17 LUM PNLDC1 HSPB8 HSPA8 C1QL2 TASL ANGPT1 CA9 ADCYAP1 ZNF486 FA2H RUNX2 SPTSSB MYH11 DNM3 GJB6 MFAP5 CHRM3 CXCL11 LIMS2 EPHB1 PNPLA3 HSPA1A NKX1-2 CYP26B1 GBP5 GPR12 CCR5 SDR42E1 CCDC74A PALM COL9A2 ADAMTS15 LRRC10B PODXL2 RAI2 SPINK8 USP22 CLIC3 ALX4 S100A14 ARL4D PLA2G2D PPDPF NPW CEACAM6 EPHX4 EBI3 NUPR2 TNFRSF11A MMP20 HSD11B2 VSNL1 PRR16 OCA2 PPIC CD5 PSTPIP1 TOX3 RASGEF1C LMO3 BATF2 ENPP2 PSMB3 CCL22 MESP1 IRX1 INKA1 RHEX LDOC1 PTGS2 RTP4 TTYH1 CAND2 LGR5 CDH19 FBXL13 VANGL2 FGD5 KIF26B LIPH CSTA THRSP ZNF853 NKD2 ANKRD1 FRMD3 NRARP NAV1 CHST1 ALKBH3 DMD SPIB ERICH5 ANKRD35 SNPH PEG3 BCAN STX19 LMO2 ADTRP FZD10 TWIST2 SLC60A1 CIMIP2C SLC5A3 RAB27B DIRAS1 DIO1 ZBP1 NRCAM POU2AF1 CALHM6 TRAF3IP3 JPH2 ANPEP SYT8 KCNE4 ROR1 GARIN5A FAM171A2 ERV3-1 MUC5B ST6GAL2 CPA4 BANK1 PLA2G2A TCF7L1 SMOC1 SELENOP SNORC PIK3C2G G6PD CCN5 CD1B PNMA8A SLC16A9 KCNK2 EHF PCDHB8 SFN MAP4K1 TF ERVMER34-1 CD209 C16orf89 MAMLD1 WNT7B SHISAL1 LRATD1 PELI2 CD69 CDO1 HTR1D ZNF300 LFNG CCL19 SLC15A1 GPR34 FCRLA ECEL1 ELAVL2 KCNG1 AGR2 SEMA6C LBP GJB3 ST6GALNAC2 FCER1A SLC35F3 CBR1 ULBP2 GSTA1 PID1 PTGS1 PRSS27 RSPO1 LAG3 COXFA4L2 XCL2 CA2 MLPH F2RL2 ITGAL CYTIP PCDHB5 STRA6 TBX1 IRF4 PGBD5 ITGA4 SLAMF1 CRTAC1 TLR7 TNN TAFA3 WNT10A TUNAR KCNK3 ZNF516 CA8 H2BC9 TMPRSS3 CKB DUOXA1 TP53I11 MUC20 OLFM1 XG CEP15 GJC3 H4C8 NXPH4 LCN2 TLR8 PCDHB4 GZMH DYRK1B CSAG1 WNT4 PI16 ARSJ DYNC1LI2 CKMT1B HYAL1 DCLK2 FADS2 TFF2 ADGRG2 REEP6 FAM171B CARMIL2 RASL10B SYNGR2 BHMT2 PSMB8 SAMD5 C9orf152 FXYD6 KIAA1755 SPRR2A MFSD2A EGR2 CRLF1 EFHD1 MALL S100P CX3CR1 FGFR1 VOPP1 IQGAP2 LOXL4 CD164L2 MME KLHDC8A REM1 CD274 SPDYC CD163L1 BMP5 RAB25 HHIPL2 ACTA1 GOLGA8A SUSD2 IL16 RNF150 NFKBIZ CLEC3B INAFM1 SQSTM1 LYPD5 EID1 GPR174 HOXC12 PROCR FAM234B SPINK5 EPYC BMP2 CLEC4E CXXC4 ART3 TSPAN5 CLDN9 WNT6 TMEM40 ARHGAP23 BMP8B ITPRIPL2 HAS3 LRP10 CLDN6 MEF2C IRAK2 FAM78B PPP1R16B ID1 ROPN1 AMTN TSPAN2 PRIMA1 CST6 FUT2 TMEM37 SLC1A1 FMO3 CA3 ARSI NPR3 SLURP1 SERPING1 MPPED2 CWH43 ATP13A5 PROS1 MEGF10 HPN QRICH2 SLC22A31 BOC GTSF1 ULBP1 STAP1 KLK10 GJA5 PNMA6A VAMP8 CSAG3 TNF MUC1 INPP5D TNNC2 SEC24C BAIAP2L2 SEMA3G AIM2 CCR4 MT-ND4L OR2I1 MSLN ADGRB2 IRF8

Column: Table_1.xlsx-SupplementaryTable4-Supplementary_Table_4_ChromVAR_motif_score_calculated_from_H3K27ac_count_matrix_related_to_Figure4a
Caption: cells were maintained in accordance with the manufacturer’s instructions, and details were provided in **Supplementary Table 1**  Click here for additional data file
Genes (793): HES1 FOXE3 PPARD ZNF282 SMAD2 HHEX FOXJ3 ZIC2 SP2 CUX1 MYF5 GRHL1 MEF2C CREB1 SPI1 ZFY HMGA2 ATOH1 TERF2 PKNOX2 CEBPZ FOXA1 ZNF589 NAIF1 LHX9 TBX10 ZFHX3 RUNX2 POU2F2 PRRX2 IRF5 FOXP2 PDX1 NFATC1 HSF2 RORB PPARA AIRE MYOD1 DMRT1 TCF7L1 SOX3 NFIX HSFY1 ETV6 SIX3 BBX CREB5 ZNF740 PAX9 ARNT2 HOXB2 SRY FOXL1 NPAS3 HOXA7 FOXH1 SCRT2 HOXD13 ZKSCAN3 EGR4 MAX MLX EMX2 RARG HOXC5 TGIF2LY EGR3 NR1D2 HSFY2 POU1F1 SMARCC2 MAFA FOXB1 TBX2 ZNF202 CDC5L HES7 HOXD11 HOXA1 KMT2A POU2F3 KLF13 STAT5B UNCX FUBP1 WT1 GATA6 NFE2 FLI1 IRX6 ZNF350 VAX2 SMAD3 SPIB ESRRG FOXD1 TFDP1 NR1H2 HOXB3 RELB FOXS1 CENPB E2F8 TP63 HOXC10 FOXD4L3 HOXC13 TGIF1 VSX2 TBX21 IRX1 MLXIPL TBPL2 PROP1 E2F2 SOX21 HEY1 BCL11A SPIC HBP1 HEYL GLIS2 DUX4 FOXO6 MYF6 TFAP2B FIGLA DMRT3 RFX7 SIM2 NFATC2 CEBPA HOXB6 NOTO KLF14 CEBPE ZNF691 FOXD4L4 ZNF423 PBX4 ARID5A TEAD4 EGR1 BMAL2 NR1I2 MYCN HOXC6 KLF3 HOXA2 DMRT2 CDX4 RFX3 ZNF281 KLF16 HOXB9 FOXC2 ZNF232 SP3 ATF1 VTN AHR PITX2 EGR2 TFAP2D FOXD4L5 ARID2 MAFB FOXP3 NR5A1 SOHLH2 PAX6 FOXP1 ZNF784 TCF21 EOMES SREBF1 FOXD4L1 ZSCAN4 FOXL2 ELK3 HOXD3 LMO2 LCOR PRDM16 FOXJ1 HMX1 BARHL2 TFEC KLF7 SMAD4 YBX2 HOXC9 NFIC TP73 TBX20 HEY2 VDR HLF HSF4 CTCFL TBX4 NFE2L2 ONECUT1 FOXK1 ZBTB47 BCL6B FERD3L DLX2 ID2 SNAI3 MGA ZBTB33 ARID3C LBX1 HIVEP1 BSX SOX9 HOXD10 KLF4 MAF ZKSCAN1 MIXL1 DMRTA2 OTP TCFL5 CREB3 ESRRB MEOX2 POU6F1 SNAI2 OLIG3 NR2F6 GBX2 SMAD9 TLX1 POU4F1 SIX6 SOX7 TBX1 ELF5 ISX RELA IRX5 SCX POU3F4 NEUROD2 ELF3 PRRX1 NR3C1 BHLHE22 DLX4 SOX1 CBFB THRA ZBTB4 BHLHA15 FOSL2 SIX1 HIC2 SOX5 YBX1 NR2E3 BACH1 POU6F2 POU2F1 HIVEP2 ETS1 IRX4 VSX1 TCF4 TP53 CREB3L3 SP9 TFDP2 FOXD2 RAX2 ONECUT2 ZBTB3 TCF12 RARA GATA3 PAX7 ATF2 HOXA6 RHOXF1 TFCP2 TBX22 MEIS3 IKZF4 HMX2 POU3F2 NR4A2 SOX6 MAZ SOX4 CDX1 HES2 SOX10 ZBTB18 ARNT NR4A1 GSC2 NR1H3 SPZ1 FEV CREB3L2 TFEB ZNF713 FOXA3 IKZF1 NANOG SHOX HIF1A NR2E1 TBX15 LHX3 KLF10 ESX1 IRF9 REST SP4 ZNF384 RORC HOMEZ SIX4 TFAP2C ZNF143 REL ZNF652 PHOX2B JUND PURA MESP2 CTCF TFAP4 SOX15 SCRT1 SP8 ATOH8 FOXI2 HES4 NFKB1 DLX1 TFAP2A ZSCAN10 NFIA BMAL1 ARID3B NFATC3 GSC TGIF2 ZNF263 NR1I3 HOXA13 ARID5B HESX1 HOXB7 CEBPD TBXT ERF SOX2 PLAGL1 TEAD3 FOXN3 TCF23 EHF GCM2 SIM1 ZNF35 PBX1 E2F7 FOXA2 TFE3 NR5A2 SOX11 NR1D1 HOXD4 ASCL2 HOXB4 NFE2L3 LYL1 MECOM ATF4 ETS2 NFIB RFX1 MSC GSX2 ZBTB7C NKX1-2 DNMT1 PBX3 HOXA9 YY1 HOXA5 ISL1 ZNF524 HDX ALX1 PRDM4 GFI1B TWIST1 PRDM1 FOXO1 PLAG1 ZBTB1 YY2 SP5 PAX1 RXRG ZNF75D HIVEP3 MYBL1 NR3C2 SNAI1 BHLHE40 GATA5 ZHX1 LBX2 GSX1 ZIC4 FOXO3 CEBPB NR2C1 ID3 EP300 CXXC1 BCL11B LHX8 ESR1 RBPJ DRGX MITF DLX5 BARX1 GLI3 MYOG STAT2 GATA4 AHRR NPAS4 AR ATOH7 MEF2D NEUROG3 TBX19 ESRRA IRF3 PHOX2A RUNX1 STAT6 POU4F2 FOXF2 MSX1 ZKSCAN4 ZNF219 HIC1 HAND2 EVX1 CREM ERG E2F1 IRF4 STAT3 VAX1 NR2C2 MXI1 LHX6 NR0B1 MEIS2 ID4 HNF1A DMBX1 NFE2L1 RARB SMAD1 PBX2 FOXK2 ZBTB14 BATF3 FOXQ1 TFAP2E FOXD4L6 SHOX2 BCL6 TAL1 HOXA4 ELF1 ZNF274 LEF1 HNF4A FOXD4 LHX4 SP1 IRF2 PROX1 GABPA CRX CREB3L4 RREB1 E2F5 RFX5 NFKB2 MNT PAX3 GATA2 RAX ID1 RORA HOXD9 NHLH2 CEBPG MESP1 RXRB STAT4 USF1 FOXI1 HLTF TFDP3 PAX5 FOXF1 PITX3 KDM2B HOXB5 YBX3 SIX5 ZSCAN16 HMG20B KLF15 LHX1 HOXB13 RFX6 HAND1 RFX8 POU3F1 MZF1 TGIF2LX ZFP42 ELK4 RUNX3 OTX2 E2F6 IRX2 MEIS1 HNF4G ELF2 ETV7 KLF8 SP6 MBD2 TCF3 STAT5A KLF1 HNF1B BARHL1 TBX3 FOXG1 CDX2 MAFK TBX18 GLIS1 LHX5 DMRTC2 MECP2 GCM1 POU5F1B NRF1 ATF3 ZIC1 JUNB ALX4 NANOGP8 ZIC5 ASCL1 HOXD8 FOXD3 EN2 MYB ATF7 CUX2 MYRF POU5F1 SMARCC1 LMX1B SOX8 TAL2 BATF USF2 SOX14 NEUROG1 THRB ZNF75A HES5 POU3F3 FOXE1 PAX2 ZBTB6 MNX1 TBP EBF1 HOXA11 GLIS3 ZBTB42 HINFP JDP2 BHLHE23 NR4A3 IRX3 ZEB1 HMBOX1 ETV2 DPRX MEF2A FOXM1 PAX8 NFYB EMX1 MEOX1 DLX6 SIX2 ATF6 MSX2 ZFHX2 ZBED1 MAFG LHX2 ELF4 E4F1 PPARG TBR1 ENO1 IRF8 OLIG2 HMX3 MAFF BARX2 FOXP4 NR6A1 XBP1 ZNF32 KLF6 ARID3A TET1 NEUROG2 SOX17 SOX30 KLF12 LIN54 TBX5 SRF BPTF IRF1 TEAD1 ZNF354C TOPORS ZNF683 AP5Z1 ZSCAN26 PGR ZIC3 NR2F1 EPAS1 MTF1 NOBOX KLF11 FEZF2 ATF5 NR2F2 GLI1 E2F3 OTX1 GBX1 ESR2 NEUROD6 CPEB1 HOXC8 TWIST2 NEUROD1 TLX2 ZNF148 TLX3 NFIL3 VENTX FEZF1 KLF5 MYPOP DLX3 OVOL1 NEUROD4 HOXB1 HOXD12 SMAD5 HOXD1 NR1H4 MYC ZFX OLIG1 IRF6 HMGA1 STAT1 TFCP2L1 THAP12 SOX18 FOXB2 TCF7L2 FOS CLOCK TCF15 FOXC1 GFI1 MEF2B ATF6B BACH2 SP7 FOXN2 DDIT3 SOX12 HOXC12 IRF7 ETV5 GMEB2 TEF NHLH1 FOXO4 HOXA3 RXRA BHLHE41 PAX4 TCF7 OSR1 NRL ISL2 EN1 RFX2 PITX1 SPDEF MYBL2 KLF2 THAP1 KLF9 GATA1 UBP1 SOX13 HSF1 HOXC11 MYCL NPAS2 CIC SREBF2 ZNF333 PTF1A ETV1 HOXB8 ZBTB7B PATZ1 ZBTB12 HLX ALX3 NFAT5 MLXIP NFATC4 ZNF410 NFYA OSR2 CREB3L1 ONECUT3 INSM1 ELK1 E2F4 FOSL1 DBP ETV3 NFYC ETV4 PKNOX1 DBX2 JUN RFX4 ZNF76 POU4F3 GMEB1 EVX2 BRCA1 ZBTB49 NPAS1 FOSB FOXJ2 GLI2 ZBTB7A DUXA ARX LMX1A

Column: Table_1.xlsx-SupplementaryTable5-Unnamed_1
Caption: cells were maintained in accordance with the manufacturer’s instructions, and details were provided in **Supplementary Table 1**  Click here for additional data file
Genes (1967): EIF4H SPATS1 CRYBG1 EHD2 ARL6IP5 S100PBP LSG1 ARHGAP17 BZW1 CDK10 KCMF1 TCP10L XPO7 SGCG ERGIC1 TNFRSF11A ZCCHC7 STX8 B4GALNT3 FAM120A PTPN14 CD83 DUSP7 TGFBR2 CHSY1 CFB NEK6 C11orf52 AMER1 TGFB1 PPM1H PANX1 MTMR2 IER5 TWF2 CILK1 RIPK4 MAK16 ADHFE1 MIDEAS SAMD9 RNF216 LARS2 ARFRP1 COX4I2 TCF7L2 CABLES1 ERG MTRFR ZNF775 ERCC3 MB TSKU PRR5 BIN1 TFDP2 ELOA KDM1B BMF MMP14 SLC7A1 HM13 ITGA3 CRB2 SAMHD1 ABCC12 NABP1 MYC DLGAP2 PHF21B NACC2 CAMK2G SLC2A7 TPM2 EED NFIX ZEB1 ARL5B MYO1B KLLN PAPPA EGFR PCLAF GPRIN2 SOX9 TMEM255B SPIN1 NDUFV3 FBXO32 CDCA5 HPRT1 LRRC8C PLET1 MPRIP KPNA7 PYGB HEY1 CDAN1 ENTREP2 SLC19A1 CAMK2A GRIN2B LYST CHKA GOLPH3 QRFP WASHC5 MVB12B PLAU SIRPG LYAR CPNE4 MYBL1 STC1 CYB561 GAS6 MACROH2A2 CCDC28A NCKIPSD ILRUN CDC7 RASSF1 MYL9 ID3 PIN4 PITRM1 STAMBPL1 SLC22A5 ADAMTS3 TBCA COL1A2 NEK2 RPL8 ZBP1 KLRD1 MCFD2 SACM1L ZMAT3 RXFP4 GCM1 ST8SIA1 BAHCC1 TXLNA CLIC6 HNRNPUL1 SYK UPB1 SLC2A4RG ECI2 PRICKLE2 EVA1A ICAM1 SNX30 NEURL1 PRKAB1 GGA1 PDHB PSMG1 GTF2IRD1 TRIM2 ARFGAP3 GPER1 SYT17 CYTH4 WNT7B ANKRD28 RBM43 SEC13 CD40LG GSTM3 CEPT1 DNAH5 WFIKKN1 KANK1 CTAGE1 MBOAT4 DCAF10 VPS9D1 KLF14 ZNRF1 CSRP1 IKBKE PCMTD1 H3C12 CDK18 CLDN14 BCL6 ASAP2 SH3PXD2B TRPM8 ELOVL5 MLPH SERPINA5 EIF3D CREB1 GSG1L TTC3 TEX51 LY6L SRFBP1 CD44 GRIK1 LCK NFIB COA1 CENPU MLLT6 GRIN2A CYYR1 PITHD1 SLC5A11 DLGAP4 EXD3 NCK2 NPY4R FAT4 ATP2B4 CHRAC1 LAMB1 ARHGEF10 BTN3A3 STMN2 AFF3 GFPT2 ADORA2A MSC TMEM63B POLR2L NDRG1 FRS2 UBE3C SLC30A1 RPRD1B SRGN IL6 ST8SIA2 REV3L STING1 GAPVD1 ST3GAL4 SCARB1 PGPEP1 MAMLD1 UBASH3B METTL21A TASOR SDHA ELFN1 TACC1 SMG5 CDHR3 MYOF SIX2 S100A4 PXK NEDD4L NBPF3 PGRMC2 ARPC1A ASH2L NKX2-6 PF4 HCAR1 CHST7 TRIB1 JRK MALL NPM2 BAG3 ZNF778 NTNG1 RAP2B IER2 CAV2 LECT2 BACH1 ETS1 CALML3 INPP5F IRF2BP2 NTRK3 ASCC1 P3H2 APOL1 LAX1 NOM1 CSF1 MICAL2 MST1R MPP1 RTL1 CSGALNACT2 BUD31 WSB1 FOXS1 FKBP4 SARAF MEX3C RIOK2 H2AC15 ERFE VCPKMT KCNMA1 DAPK1 LEPROTL1 CTLA4 COL6A3 AXL DMPK SOX30 DAGLB PPP4R2 TMEM167A CCDC81 TARS1 HSD17B4 CTU2 GSTO2 CACNA1A INTS10 HOXB3 TMEM69 FMNL2 PXDNL EMP1 MYOZ3 RPS14 SPATA13 NCALD NPFFR2 ANKDD1B SLC35D4 TMEM143 RGS6 PRIMPOL FBH1 UBE2E2 ZBTB22 NRG1 SLC45A4 SLC22A23 MAVS PKN2 BTN3A2 USE1 DNAJB6 CRTC3 CREB3L1 FGF2 ZAN SLC1A2 PDXK RFPL4B TUBGCP3 ARHGEF2 CREG2 RFC5 KCNJ12 FCHSD2 USP40 BICC1 GRHL2 ATP8A2 RPL31 MBLAC2 PKNOX1 SRP14 DHX15 TMEM51 HAS2 ACSS2 NCAPH RPL22L1 SGCA FBLN2 PLEC ZNF182 MELK STX16 BUD23 TANC2 FRK GALNT2 MTBP PDZD2 OBP2B EMC3 GSDME ELOC DHRS3 ITGA11 PLEKHG4 LDHD CBX7 CEP104 CUBN ZFP41 MXD3 SLC16A12 CHML HIF1A BCAR3 SEMA3C COXFA4L3 CDC25B CCDC51 ULK4 FANCD2 TGFB3 SLC24A3 LYZL2 STAM FAAP20 BMP8A SEC61B GBP3 ZCCHC14 SSH1 RUNX1 CDH3 CLIC1 CKAP5 MAPK1IP1L CAV1 VPS13D SHISA2 CBLC RNLS ERI3 IL7R CD28 HPCAL1 PRKCD FUBP3 PGBD5 PPP3CC FABP12 RAB42 KCNIP1 HAAO SKP1 ERBIN RASA3 PRKCZ TGM2 ZNF541 TWIST1 ADA TARBP1 RPS27 KCNE4 JADE1 PRLH BASP1 YWHAH CPM ARF6 CDCP1 GALNT12 CTSE HSH2D GCH1 EPHB4 ERRFI1 PRAMEF11 F2 RGS3 UBE2L5 SREBF1 PSMB7 MESP2 PXDC1 PIMREG BAHD1 CHRDL1 TNFRSF14 DNASE1L3 INCENP DEPDC5 SCD HIVEP2 PIK3CD ECE1 GRAMD2A IPO9 CDADC1 SYT14 CSF2 BNC2 GLI4 PBK CCDC97 ZNF618 IKZF3 RB1 PKD1L1 TSEN2 GNAS PSCA GM2A ELAC2 ZHX2 KCNK15 ARHGAP21 HDAC4 CDH17 PSAT1 SEMA4B ZBED1 CPLX1 TM9SF4 ISLR CD38 IGF1R CREB3L2 MTURN TLCD4 NAT10 G2E3 CHAF1B PKM TNFRSF10D NFKB2 RPL27A AREL1 PEX26 ZNF474 SCX PXDN BDKRB1 SWAP70 ANGPTL1 TRAF3IP2 ALCAM PANK1 LIN9 ITPRIPL2 SPACA5 LAMA3 MEAF6 XXYLT1 ZSWIM4 EEF2K CSNK1D TBC1D31 MAML2 GBP5 UBC NOP53 TMEM165 PADI1 PAG1 ATG16L2 SYPL1 HACL1 NUAK2 KLF6 PHF2 ATG101 ARHGEF19 CTRB1 PPIAL4G CLMP SQLE SERP2 MAP3K7 NHLRC3 ETS2 ATF1 GEM STK40 PNMA1 COL1A1 SIM2 RAB13 CLASP1 MRPS28 POLR1H GADL1 SLC48A1 BHLHE40 RHOH ATXN1 SNED1 FOXM1 YIPF5 TRIM47 TMEM62 CITED2 PSAPL1 ZZZ3 PLAC9 TRIM32 EHD4 TGFBR3 SMAD7 TMEM235 SMAD4 TMEFF2 FZD7 PIK3R1 MTCL2 PTCD2 SSBP2 GBF1 MMAA AMMECR1 RPS6KA2 SLC14A2 ATP6AP2 MALT1 BIVM-ERCC5 SRPK2 TRNAU1AP AGO2 IL12B TRIB3 HMGA1 CLXN RPAP1 RPTOR H6PD XPO6 PTPN1 PICALM PDK2 ZNF438 TVP23A SLC30A4 ID1 SERPINA1 TFAP4 SAT1 DCAF7 CAVIN2 ADAM19 SLC7A5 DDR1 ABLIM2 TEAD4 MYD88 CPNE7 CDC42BPG PAQR6 TMPRSS2 CERT1 IRGM SUSD2 NIPAL2 TMSB10 POFUT3 C12orf57 CPSF6 FOSL2 ANKRD11 SH2D6 BAMBI COPRS FAAP100 UBE2H SIX1 AKR1E2 H3C7 CHMP2B H2BC9 DENND11 NDUFAF3 LIMD1 LDHAL6B IDH2 SPARC RIGI ABO CITED4 RAC1 MPC1 AP3S2 C20orf141 NRP1 MCF2L2 NCAM1 TSPAN2 G3BP1 LONRF3 SPACA9 GPX4 LRATD2 ARHGEF3 SPAAR TNFRSF6B PLXNB2 NMNAT2 VLDLR CPN2 SLC9A7 AAGAB SYNPO TGIF1 MATN2 INF2 CDYL CABIN1 PDIA5 PLEKHG4B RAVER2 RASGRP3 BCL9L STRA6 ASB6 DFFB ANPEP MAP1LC3B2 IGFBP3 EPAS1 OXR1 SAP30L DENND2B FHOD3 TFAP2A GNA12 APLNR NUCB1 SPTBN5 WWTR1 FERMT1 CHRNA2 CA9 IMPA1 AFAP1 IGF2BP2 RIPOR2 ATP9A NXNL2 SGO1 CMAS SOX7 IFNAR1 TRMT6 EXT1 STOML1 ACOD1 SPSB1 HABP2 TDRD7 VGLL4 KIF13B NKX3-1 TAB2 NIPAL1 FNBP1L CIITA DLGAP1 LTBR ENO1 CCNDBP1 NPLOC4 SBF2 APBB1IP LTBP2 CEBPD SMIM3 ABRA LYL1 CAST EIF2B2 ODAD1 PSMD6 COPS8 BCL2L1 GNG7 PBX3 STX1A STEAP1B KATNAL1 CRELD2 PGF ENPP4 GIPC2 DDR2 TAFA3 PTPRG BCL3 JPH3 PADI4 ZAP70 NTMT1 CD70 PSMD5 GRB7 HOXB4 KCNJ15 COL4A2 MED13L TRMT5 PYM1 GAS1 HSPA8 AGXT2 LOXL2 TRIP13 ANGPT1 PPME1 BLOC1S5 H4C7 POU5F1B CHD9 CSTB AGPAT3 EVA1B TPRG1 PSIP1 RNF40 EEPD1 TNFRSF1A UQCRHL NR2E1 CNIH3 JAK1 LHFPL2 IFT57 SNAPC3 ACAA1 SMIM1 NR5A2 RNASEH2B HES1 KCNJ6 MYO1E SYNPO2 PTPRJ TBX3 CACNA1E NUP160 LRRK1 IL22RA1 EPN2 TSPO EPHX3 SLC7A14 MYPOP FTH1 PLIN2 PADI6 P4HA1 SAMD4A AK4 FOXB1 HRH1 CMTM4 SNTB1 DCPS TIAM1 TNIP1 WTAP ANXA11 TCIRG1 CIB3 CAPN2 MYPN NXPH4 ZNF229 PLEKHG5 IRF2BPL PTGFR S1PR2 KCTD12 APCDD1L LIM2 ADORA3 RPL30 LTBP1 KPNA5 TTYH3 SLC44A1 C8orf88 RELA PLD6 ITGB1BP1 SLC26A4 MON2 LAPTM4A C2CD2 LOXL1 RAB12 MSH5 ZNF281 MGAT4A XAF1 RAB43 TMIGD3 RAB20 MTERF4 FLNB CASZ1 NREP HTRA4 DIAPH1 MRPL3 SLC75A1 DGKA HMGCR UVSSA MPDZ BBX SDC1 SLC45A1 ENAH DYNAP ADGRV1 COPG1 PLPPR3 PDSS1 GON4L CLEC3B ADK CAMKV STRBP LRRC28 RALGDS N4BP2L2 ZBTB46 GPR157 RGS14 NIPAL4 AUH TNK2 AUTS2 CLIC5 BCAP29 DRC1 RPL35 TMEM174 CDC50B TXNDC2 AMZ1 FMO2 ASS1 YWHAG MAP3K20 KIAA1549L TENT5A H2AZ1 SIPA1L2 IL17RC ANXA2 NCOR2 DNAJB2 PCBP3 VGLL3 NELFCD LRRC32 SLC30A5 RAB27B BABAM2 WNT8B PRAG1 SCAI SPON2 BLM KRTAP19-8 TTLL5 SACS MXRA5 MYO9B PAIP2 DHDH CA6 WDR26 ARFIP1 FGF1 PPIF CDIPT ADCK5 ZBTB47 ULK2 SH2B3 CCDC112 PLEKHA2 PLAC1 DLD EPN1 MACROH2A1 PAPOLG C9 SACK1C ILKAP CARHSP1 ACTG1 PARVG RNF122 NRDC PIEZO1 CSF1R TICRR DOP1B UBE2V2 TXN ATG7 MORC3 SOCS5 ARHGAP18 SMIM2 PADI3 XYLT2 TMCC2 EIF3I SMAD3 PKP3 NR4A3 PITX1 MYBL2 PHLDA2 NRARP ALDH3B1 TPCN1 RAD21 ITGB1 NXN TOM1L2 UBAC1 MICAL3 FSCN1 TRMT11 FAM131C TNRC6C PIM3 LPCAT1 CACNA1C ANXA13 SPECC1L GGT5 LEMD1 MEF2A TACC2 HGSNAT GPD1L SLC25A33 RLIM SLC35F2 ZNF385D ANGEL1 ROR1 BLVRA CDCA7 TCP11 VGLL1 SKA1 ZCCHC2 MLX BLID ZNF706 RNF212 MEGF6 BOD1L1 CYP26A1 MACF1 TRIM8 ARSI RAB11FIP3 B4GALT1 POLR3G GTF2I UTP25 ASB13 CAPZA2 NAV1 BRD9 LAMC2 DHX8 SLN LPAR6 DLX1 DPEP1 LPP ARRDC3 LRSAM1 CCNH TLN2 DCT DYNLT4 MRI1 SPP2 BET1 UPP1 RPL10A PDHX SLC6A9 COL18A1 CETP CD47 ZNF217 SLC39A11 PXYLP1 CATIP CLDN23 MAFK RNF187 SRBD1 MET ATP1B3 PXN SENP2 EVA1C EML2 MKRN2 LRP5 KCNS2 PDZRN3 EPPK1 IBTK RSU1 OGFRL1 LRP1 BTBD16 MAT2A STN1 PREP GPSM2 TIMM8A CAPZB ARHGAP12 LMO4 HGH1 TJP1 MGRN1 PCDHGC5 MFAP2 A4GALT TTLL10 DYRK1A IFFO2 CSGALNACT1 UST MEIOSIN COL13A1 MAPK11 NUBP2 PTK2B PAPLN CBLB NHSL3 MLLT10 GLOD4 TMEM242 EFHD2 OLFML2A XRCC5 CAPSL RIMS2 NDUFS7 EPOR COL8A1 KBTBD8 SRL CTSB ACOT12 STXBP3 TOMM20 H2BC11 LGALS3BP HAPSTR1 ZDHHC7 NTAQ1 NRF1 DGKD D2HGDH LANCL2 NEBL EYA2 UBR2 H1-0 DRAM2 IER3 ABCA1 TACR2 MVP HMBOX1 CABYR PDE11A SLC6A11 CDK15 CCNA2 SIGLEC10 SUCLG2 ADRA1B SNX11 SPAG7 SLC16A1 SPSB3 FBXW11 IL11RA KMT2E RERE CTNNAL1 EDRF1 ITPRIP ADAMTS15 GPR4 WDR20 SUB1 ZNF703 RHOU MXRA7 ZBED4 FKBP9 KLRK1 TMEM236 TPGS2 GSKIP REV1 NINJ2 ZNF883 C1QTNF9 SPIDR SLC6A1 DUSP4 CPEB2 RUNX3 ASMT TRIB2 MAD1L1 AGPAT2 TSPAN18 C11orf91 IL1RAP LY6E SIX4 SLCO3A1 ZNF827 WWC3 STAT6 METTL4 DDIT4 LIF NALF1 WASF2 SLC9A3 KLF17 ATP2B2 GCNT4 HAPLN1 THEMIS2 CCN5 NUP50 HAS3 RPL18 CCNB2 KIFBP SIRPA ZNF408 NSMCE2 SORD ITPKA DENND3 MTDH NMBR AQP7 PLCB4 TRPS1 TLR5 PNRC2 ELFN2 PDGFB TAF12 C3orf62 NLRC5 GADD45B ITPR1 SNAPC4 RYK TPMT CDC42EP1 GSTA4 TP73 TMEM70 KIF24 VEGFA CTNNBIP1 SHISAL1 GPBP1L1 DCTD PSEN1 ELK3 TNFRSF10C PLAGL2 BEGAIN DHX30 DBN1 IL4R GMNC KDELR3 TACR1 AHDC1 DAB2 H4C2 DNAJB12 GMPR IFNLR1 PGM2L1 SNCAIP CDKN2A MGME1 MTA3 AHNAK CXCL8 DCSTAMP KDM5C LRCH1 BCAS1 RHEB UBTD2 DGKZ CD180 CORO1C HK1 RFLNA PPP2R1B BBS12 RAB22A MED30 CALR CAMSAP1 USP10 SQOR AK5 LIMS3 S100A5 SERPINA6 YWHAZ ABCC2 KCNK9 PLEKHG6 CHRNA9 PTGR2 SMARCA2 CCDC106 CEP120 CEP43 SIK2 TTL CTRC TUSC2 HGF SLC35E3 AFG2A ADAMTS12 UBAP1 CDK17 KIAA1328 ARL6IP6 DPF3 ZMIZ1 MARF1 ENTPD6 TLE4 RASSF3 DCBLD2 SNX19 HES5 ZBTB38 NPSR1 BRD4 SCG2 CAMK2D NAB2 TATDN2 SVIL DIP2B ALPK2 SLC25A37 TMEM184A SDC4 ZC3H12A TNFAIP8 LY6K SYF2 TRAK1 VCAN ANKH STK10 SGO2 RIN2 PCOLCE2 PDP1 FAS GCSH SIPA1 PRLR GABRP CPA1 RBBP8 AOX1 BMERB1 CTCF IFNGR2 IZUMO1R NAA20 RAD51B DNAJB14 CCND1 MYH9 TSPAN4 PCSK1 NDST1 TMEM265 TJP2 RNF207 BIRC3 DNMBP FANK1 SMU1 ZFP36L2 SLC30A9 MARCKS CNOT6L DAB2IP PLB1 RWDD2B H2BC15 LYZL1 SYT12 ENC1 MTAP THY1 TCF7 WDFY3 SLC50A1 MAPKAP1 IRAK2 SELENOI TKT IFT52 USP2 TAF1B RIMS1 STMP1 DIXDC1 TRIM55 VAV3 TMEM244 B3GNT5 IQSEC2 TNS4 RNF220 ABCD3 P4HA3 SMOX IL21R ARHGAP44 ST8SIA6 CEBPB NTN1 VAMP3 APOL6 UBL3 AP3B1 GIPC1 SUPT3H ANLN MBP USP29 ETV4 MID1IP1 IGFBP4 EHD1 CNOT12 FBXO15 FEM1B ARTN COL6A1 CYB5R3 BMP7 KDM8 YWHAQ GDF15 SLC23A1 KLHDC4 CYP27C1 BMPR2 CRISPLD2 CRYL1 UGCG TPM1 LOX ZNF584 TM4SF4 RFX8 ELF4 CHMP6 SIX5 RBKS FGFBP1 HYLS1 FAM20B AOPEP TBC1D8 EVL ISCA2 CLN8 CAB39L NNT JCAD DAP3 EML1 TRIM62 LTBP3 RAB31 LDB2 FTO NEU3 ADORA2B ZIM2 BID EIF4EBP1 SRP9 FRMD4A SERPINA3 ABTB2 SLC6A6 ARPC1B NT5E SLC66A1 MRPL52 PLCB1 ANK1 EPB41L4A ITGB6 TUBD1 PABPC1 MAP10 MIDN CDC25A FRAT2 DALRD3 P4HA2 UQCC1 MALRD1 TAPT1 RNF38 ARGLU1 SNAP25 SH3PXD2A SOCS3 IFNE PEF1 SLC25A51 ADGRG6 RAI14 MUC16 KAT6B ARHGAP23 DSN1 MAP4K4 TNFSF10 PCGF3 TUBB3 RAB11FIP4 EIF3H TP63 MEOX1 VPS28 ZFP36L1 WWC2 SLC46A2 DDX31 LRRC8D PPP6R3 SCUBE3 WBP2 C10orf90 SUSD1 FBN1 FDFT1 CPSF1 TNS3 EXOC3 AZU1 PPARGC1A TM9SF2 TP53BP2 FREM1 DMAP1 AGK LGALS3 ZNF532 CD151 FXN ALG14 DGLUCY H2BC17 HSD17B7 KLF10 TUT7 KDM7A COL16A1 ENPP6 FEZF2 RASSF6 PDLIM7 HNRNPA2B1 KIF16B CPA5 TIMM21 CNBP TMEM131 AKT1S1 CEACAM16 ZMYND8 TNFRSF10A ZFP36 PTCH2 BICRA RAB7B PRKCQ SGSM3 TMBIM1 STARD5 CHGB ATF5 FLNA NFE2L3 FOXI1 ACOT7 CD109 IL5 SNAI1 ZDHHC8 CDK6 ARL4C RASA1 PRDM1 CTBP2 ARID1B OSBPL5 KIAA1217 SLC35F4 MZB1 WSB2 KMO GRHPR RRP1 MAEA CLOCK SUSD4 EFNA1 TRIOBP ANKRD13D SLC8B1 TMEM92 OSBPL9 AP2S1 BCOR BANF2 TMEM223 PALM2AKAP2 SCAMP1 TTC19 CFDP1 LRP10 ZNRF2 TIMP2 PRKCE MRPL48 ADAMTS9 EMP3 KRR1 MRC2 CD82 NUDT6 TSPYL5 UBE2C RTN4IP1 H2AC17 CD7 ACTL7B PARD6B TFCP2L1 NUP98 PGPEP1L FOXD1 ALDH3A1 SOD2 TRIO TNFRSF10B MT2A HMGA2 KSR1 SLITRK1 IRX3 CNR2 SOCS1 POFUT2 IL15RA NHSL1 SCGB1A1 GPC6 PGM1 CIRBP AURKB AMOTL2 GYPC PFKFB3 SIRPB1 CCDC198 SUN1 TENM2 DNASE2 PITPNM2 CARD10 COX7C TRAPPC9 GALE SYNCRIP ARSB SUFU NEIL3 CLK4 FBXW5 CLSTN1 RNF24 ACSS1 SPOCK2 PHF19 CAVIN3 PEX14 PRDM16 APOBEC3B IGFN1 STT3B CHRNA10 MRPL36 LCP1 TWIST2 RPLP0 SLC16A2 TIGD6 LPAR1 NAA30 IL1R2 ZBTB49 HTRA3 TMEM239 EDIL3 FAM20C ZNF629 ZFR RNF182 IRF2 ZFPL1 CXADR KIAA1210 ENO3 LLPH NCEH1 LIPT2 FAM174C FBXO5 CHST14 VEZF1 CEBPZOS IFT70A NGF OSTM1 OR1M1 FAF2 KCTD19 FANCC TRAF2 SLC13A4 PKIG MAPK9 RHOD NFATC2 PHKB R3HCC1 MRPL33 MRPS23 UFM1 MAP1LC3B LAMA5 NINJ1 AARD TFAP2C HSPB1 DLK1 RBMS1 DMRT1 PWP1 FBLIM1 SACK1G PMEPA1 C1orf159 TPCN2 TGFBI HDAC7 NANOS3 DUT DOCK2 PRKX UBA3 TBC1D4 SPHK2 EPS8L3 CTIF CDC25C AGRN KLF4 DZIP1 GRHL3 SH3BP1 DLX2 CRAT RMDN1 NKX6-3 GALT PRAMEF1 UCKL1 IL7 NDUFA10 CORO2A IRF1 KCNG1 PHLDA3 HORMAD2 ARHGEF16 ENTPD4 ACTN1 WDR1 ACOX3 LHFPL6 RIPOR1 H1-5 TROAP MTCL1 SCARF2 SIRPD CBX4 HECTD1 TNFRSF18 SOCS6 SLC34A1 BRCA2 RTP2 PRDM15 CAMTA1 H4C8 TTLL11 RAD1 ANGPTL4 ZNF354A HACD1 GBGT1 RBPJL ZNF169 CHST3 RPL29 ANXA6 DEFB136 SULT6B1 EPHA2 ELL2 YEATS4 KCNRG ZNF236 AZIN2 VPS26C FIBCD1 NUDT16L1 HMHB1 STK11 SNX14 SLC39A14 DNAJC21 KIF14 SMYD2 LIMK1 CCL27 PPARA MYOZ2 GRPEL1 POLQ NID1 SWSAP1 KLHL38 PTPA RBL2 HLCS DPY19L1 CARMIL1 SPRY4 FMO1 ZNF366 CDH1 CDS1 NTSR1 MKLN1 JUN ADAM12 POU2F1 RNF44 RITA1 RCC2 OTULIN SLC2A9 ANK2 LPIN1 ATP13A2 MPZL1 TBC1D2 ME3 H3C2 AP5Z1 MYLK2 KRT80 SLC5A10 TKTL1 KAT2B HDAC11 TRPC1 ANKEF1 COL15A1 NIBAN2 DIO3 UPK2 SBNO2 ODC1 SLC37A3 H2AC16 TRPC4 MOK STK17A PKP1 GPATCH1 IL16 MAP2K3 FOXK1 ZNF704 PPP1R3B GSS ERCC5 AZIN1 GLIPR1 NBPF11 SHB CLEC16A BCAR1 MRTFA UBE2V1 FGGY CACNG2 H2AC11 NFX1 TNFRSF25 NR2F2 ACO1 PTRH2 BCAS4 CATSPER3 PHLDA1 TPO CXCL1 IP6K2 P3H3 SETBP1 CYP4V2 RHNO1 OSBPL3
